Paper: PMC7566144
Source: Rummagene, which extracts columns of genes from supplementary tables. Genes are given as human symbols even where the study used another organism, and not in the table's order.

Column: 13058_2020_1345_MOESM1_ESM.docx-0-SNV_INDEL
Caption: occurring in genes targeted by both the FoundationOne and Oncomine Comprehensive Assays (Additional file **1**)  Additional file 1: Supplementary Table 1.docx: Genes and type of alterations investigated in both FoundationOne and Oncomine Comprehensive Assay panels
Genes (45): AKT1, AKT2, AKT3, ALK, AR, ARAF, ARID1A, ATM, ATR, ATRX, AXL, BAP1, BRAF, BRCA1, BRCA2, BTK, CBL, CCND1, CDK12, CDK4, CDK6, CDKN1B, CDKN2A, CDKN2B, CHEK1, CHEK2, CREBBP, CSF1R, CTNNB1, DDR2, EGFR, ERBB2, ERBB4, ESR1, EZH2, FANCA, FBXW7, FGFR1, FGFR2, FGFR3, FGFR4, FLT3, FOXL2, GNA11, GNAQ

Column: 13058_2020_1345_MOESM1_ESM.docx-0-SNV_INDEL_1
Genes (45): GNAS, H3-3A, HNF1A, HRAS, IDH1, IDH2, JAK1, JAK2, JAK3, KDR, KIT, KRAS, MAP2K1, MAP2K2, MAP2K4, MAPK1, MDM4, MED12, MET, MLH1, MRE11, MSH2, MSH6, MTOR, MYC, MYCN, MYD88, NBN, NF1, NF2, NFE2L2, NOTCH1, NOTCH2, NOTCH3, NRAS, NTRK1, NTRK2, PALB2, PDGFRA, PDGFRB, PIK3CA, PIK3CB, PIK3R1, PMS2, POLE

Column: 13058_2020_1345_MOESM1_ESM.docx-0-SNV_INDEL_2
Genes (29): PPP2R1A, PTCH1, PTEN, PTPN11, RAC1, RAD51, RAD51B, RAD51C, RAD51D, RAF1, RB1, RET, RNF43, ROS1, SETD2, SF3B1, SMAD4, SMARCA4, SMARCB1, SMO, SPOP, SRC, STAT3, STK11, TP53, TSC1, TSC2, U2AF1, XPO1

Column: 13058_2020_1345_MOESM1_ESM.docx-0-CNV
Genes (45): AKT1, AKT2, AKT3, ALK, AR, AXL, BRAF, CCND1, CCND2, CCND3, CCNE1, CDK4, CDK6, CDKN2A, CDKN2B, EGFR, ERBB2, ESR1, FGF19, FGF3, FGFR1, FGFR2, FGFR3, FGFR4, FLT3, IGF1R, KIT, KRAS, MDM2, MDM4, MET, MYC, MYCL, MYCN, NTRK1, NTRK2, NTRK3, PDGFRA, PDGFRB, PIK3CA, PIK3CB, PPARG, RICTOR, TSC1, TSC2

Column: 13058_2020_1345_MOESM1_ESM.docx-0-FUSION
Genes (20): ALK, BRAF, BRCA1, BRCA2, EGFR, ETV4, ETV5, FGFR1, FGFR2, FGFR3, MYB, NTRK1, NTRK2, NUTM1, PDGFRA, RAF1, RET, ROS1, RSPO2, TERT

Column: 13058_2020_1345_MOESM10_ESM.docx-0-Gene
Caption: to the OncoKB levels of evidence V2 ranking (levels 1–3) (Additional files 9 and **10**)  Additional file 10: Supplementary Table 2.docx: Additional alterations found in the recurrence samples only. Bold: driver alterations
Genes (56): AKT1, AKT2, AR, ARID1A, ATRX, AXL, BAP1, BRCA1, BRCA2, CCND1, CCND3, CCNE1, CDKN1B, CDKN2A, CDKN2B, CREB5, EGFR, ERBB2, ESR1, FANCD2, FGF19, FGF3, FGFR1, FGFR2, FGFR3, FGFR4, H3-3A, HRAS, IGF1R, JAK3, KRAS, MAP3K1, MDM2, MDM4, MYC, MYCL, NOTCH3, NTRK1, NTRK3, PDGFRA, PIK3CA, PMS2, POLE, PTCH1, PTEN, RAD50, RB1, RICTOR, RNF130, RNF43, SETD2, SMARCA4, SRC, STK11, TP53, XPO1
